Paper: PMC3271737
Source: Rummagene, which extracts columns of genes from supplementary tables. Genes are given as human symbols even where the study used another organism, and not in the table's order.

Column: pr2009109.nxml--Unnamed_0; pr2009109_si_001.xls-Table_S2-Table_S2_Target_peptides_and_transitions_for_all_MRM_analyses
Caption: Enrichment analysis of proteomic data was carried out using Webgestalt.**2**  Summary of LC–MS/MS and LC–MRM-MS Data for 22 Proteins Validated by Targeted ProteomicsHGNC gene symbolADD3ASS1CADM1CDH1CLUCST1CTNND1DKK4DSG2DYSFEGFRFDPSLCP1LGALS3BPLLGL2MGAT1NESPDCD4PPLPYCR1VIL1VSNL1
Genes (22): CST1, CADM1, PYCR1, MGAT1, CTNND1, LGALS3BP, CLU, CDH1, EGFR, NES, LLGL2, ADD3, PPL, PDCD4, LCP1, ASS1, DYSF, VSNL1, FDPS, DSG2, DKK4, VIL1
